Paper: PMC9313152
Source: Rummagene, which extracts columns of genes from supplementary tables. Genes are given as human symbols even where the study used another organism, and not in the table's order.

Column: brainsci-12-00827.nxml--ID
Caption: identified 1479 DEGs—684 downregulated and 795 upregulated. The top 50 DEGs are provided in **Table 1**  Top 50 modulated genes in AD40979ABCC10ARID3BAVENC17orf28C18orf1C9orf123CALB1CASP9CCDC74BCD9CMTM7CNTNAP2CUX2DNEREBF3EDNRAFEZ1FOXD1GAS2L3GRIK4GRIP1GRM8HIST1H3FHOXA5IGF2ASISLRITGA2KAL1KCNC4KCNH2KIF20ALEF1LHFPL3LMO2LOXNEDD9NEK6PPEF1RAP1ARASL11BRGS16RNF152RUNX1T1SERPINF1SIK3SLIT1SLIT2TCEAL2TCTA
Genes (48): RUNX1T1, KCNC4, LOX, LMO2, FOXD1, H3C7, LDLRAD4, DNER, ITGA2, EBF3, TCEAL2, CASP9, GRM8, CNTNAP2, KIF20A, SIK3, SLIT2, NEDD9, CALB1, HID1, CCDC74B, ANOS1, RASL11B, RAP1A, NEK6, ARID3B, HOXA5, ABCC10, AVEN, CUX2, CMTM7, ISLR, RNF152, KCNH2, DMAC1, LEF1, TCTA, GRIK4, GRIP1, SLIT1, GAS2L3, SERPINF1, RGS16, CD9, PPEF1, EDNRA, FEZ1, LHFPL3
